Paper: PMC9837035 (part 2 of 4)
Gene lists read by software from the paper's tables and supplementary files (Rummagene). Names were converted to human gene symbols, whatever the organism studied; row order is not kept.

Column: 41467_2022_35404_MOESM4_ESM.xlsx-Sup_Fig_9-Unnamed_24
Genes (1508): AAK1, ABCA1, ABCA3, ABHD8, ABLIM1, ABLIM3, ABTB1, ABTB2, ACE, ACHE, ACP3, ACP5, ACRBP, ACSL6, ACTN1, ACYP2, ADAMTS10, ADAMTSL2, ADCY9, ADD3, ADGRL1, ADHFE1, ADPRH, ADPRHL1, ADSS1, AEBP1, AFAP1L1, AFDN, AGPAT4, AGPAT5, AHI1, AHNAK, AIFM2, AIM2, AK7, AK9, AKAP17A, AKAP3, AKAP4, AKAP5, AKR1B1, AKR1C1, AKT3, ALAS2, ALDH1A1, ALDH2, ALDH3B1, ALOX5, AMHR2, AMIGO2, AMOT, AMOTL1, AMT, ANGPTL4, ANKH, ANKRA2, ANKRD24, ANKRD35, ANKRD45, ANKRD52, ANO8, ANTXR2, ANXA1, ANXA2, AP1S2, APBB1, APBB1IP, APLF, APOC1, APOE, AQP1, AQP10, AQP11, AQP7, ARAP3, ARC, ARF6, ARFRP1, ARHGAP18, ARHGAP25, ARHGAP26, ARHGAP31, ARHGAP32, ARHGAP33, ARHGAP6, ARHGEF1, ARHGEF19, ARHGEF25, ARHGEF40, ARID3A, ARID3B, ARID5B, ARL10, ARL4A, ARL6IP6, ARL8A, ARMCX4, ARRB2, ARRDC3, ARSA, AS3MT, ASH2L, ASIC3, ASIC4, ASPH, ASXL3, ATG14, ATG16L2, ATG4A, ATOSA, ATOSB, ATP1B1, ATP2A1, ATP2A3, ATP2B2, ATP6V0A2, ATP8B2, ATP8B4, ATRNL1, AXL, AZIN2, B3GALT4, B3GLCT, BAIAP2L2, BAIAP3, BAZ2B, BBC3, BCAR1, BCAR3, BCAS3, BCAT1, BCDIN3D, BCKDHA, BCL3, BCL6B, BCL9L, BCOR, BEGAIN, BEND6, BEX1, BEX4, BHLHA15, BHLHE40, BICRA, BIN1, BIN2, BLVRB, BMERB1, BMF, BRSK1, BTBD8, BTG2, BTN1A1, BTN2A2, BTN3A1, BTN3A2, BTN3A3, C11orf68, C16orf86, C17orf107, C19orf38, C1QTNF12, C21orf58, C2CD4C, C2orf92, C3AR1, C3orf18, C5AR1, C6orf52, CA11, CA2, CA7, CABLES2, CACFD1, CACNA1H, CACNA1I, CACNA2D2, CADM4, CALB1, CALCOCO1, CALM3, CAMKV, CAMSAP2, CAND2, CAPG, CAPNS1, CAPS, CARD6, CARD8, CARMIL2, CASKIN1, CASKIN2, CASP7, CASP8AP2, CASP9, CASTOR2, CATSPER1, CAV2, CBFA2T3, CBL, CBLB, CBX5, CCDC102B, CCDC106, CCDC183, CCDC186, CCDC28A, CCDC62, CCDC68, CCDC71L, CCDC82, CCDC92, CCN3, CCND3, CCNDBP1, CCNG2, CCNI2, CCR7, CD109, CD276, CD302, CD34, CD3D, CD52, CD68, CD69, CD7, CD84, CD96, CD99L2, CDC42BPG, CDC42EP2, CDK19, CDK5, CDKL4, CDKN1A, CDKN1C, CDKN2B, CDON, CDS2, CEP162, CERCAM, CERS1, CERS4, CFAP20DC, CFAP251, CFAP43, CFAP44, CFAP77, CFD, CFLAR, CGN, CHD5, CHFR, CHKB, CHPF, CHRNB1, CHST2, CHST4, CIB2, CIC, CILK1, CKAP4, CLDN20, CLDN3, CLDN4, CLDND1, CLEC11A, CLIC3, CLIP3, CLYBL, CNIH1, CNIH2, CNN1, CNN3, CNRIP1, COBLL1, COL7A1, COL9A3, COLQ, COQ10A, CORO2A, COTL1, COXFA4L2, CPA3, CPEB2, CPLANE1, CPLX1, CPNE4, CPNE5, CPOX, CPXM1, CRABP2, CREB3L1, CREB3L2, CREB3L3, CREBRF, CREM, CRHBP, CRIP2, CRISP3, CRYBA4, CRYL1, CSGALNACT2, CSMD2, CSPG4, CSPG5, CST7, CTDSP1, CTR9, CTSB, CTSF, CTSK, CTSL, CTSO, CTSZ, CXCR6, CXXC5, CYFIP1, CYFIP2, CYP4F11, CYP4V2, CYSRT1, CYTH4, DAB2IP, DACH1, DACT3, DBN1, DBNDD1, DBP, DCBLD2, DCHS1, DDAH2, DDR1, DDX25, DDX43, DDX60L, DENND1B, DENND5A, DENND6B, DES, DGKA, DHDH, DHFR2, DHRS12, DHRSX, DIPK1B, DLG4, DLK2, DMC1, DMPK, DMTN, DNAI4, DNAJB2, DNAJB4, DNAJB5, DNASE1L1, DNM1, DNMT3A, DOCK10, DOCK11, DPY19L1, DPY19L3, DPYSL2, DPYSL3, DRAM1, DRC8, DSEL, DST, DUSP1, DUSP6, DUX4, DYNC2H1, DYNLT1, E2F1, E2F2, ECHDC2, ECM1, EDA, EFCAB12, EFEMP2, EGFL6, EGFL8, EGLN1, EGLN3, EHBP1, EHBP1L1, EHD1, EHD2, EID2, ELF4, ELL2, ELMO1, ELOVL7, EMID1, EML2, EMP2, EMP3, ENDOD1, ENO2, ENO3, ENPP3, EOGT, EPB41L1, EPB41L2, EPB41L4A, EPB41L4B, EPB41L5, EPM2A, EPS8, EPX, ERCC1, ERO1B, ERRFI1, ETV5, EVA1B, EVA1C, EVI2A, EVL, EXO5, EXOC3L2, EXOC6B, EXT1, EYA1, EZR, F2R, F2RL3, F8, FAAH, FAAP24, FAIM2, FAM110D, FAM114A1, FAM13A, FAM222A, FAM229B, FAM241A, FAM50B, FARP1, FBLN2, FBLN5, FBN1, FBXL17, FBXO10, FBXO2, FBXO30, FBXO36, FBXO4, FBXO5, FBXW7, FCGRT, FCHO2, FCRLB, FECH, FER, FERMT2, FES, FEZ1, FGF11, FGF14, FHIP2B, FHL1, FILIP1L, FIZ1, FKBP10, FKBP1B, FKBP9, FKRP, FLNA, FLNC, FLOT1, FLT3LG, FLYWCH2, FMN1, FMO5, FNBP1, FNDC4, FOSL1, FOSL2, FOXD1, FOXD2, FOXO1, FPR3, FRK, FRRS1L, FSD1, FST, FTL, FUT4, FUZ, FXYD4, FZD9, GAA, GABRA2, GABRA6, GABRB2, GALNT5, GAMT, GAREM2, GARRE1, GAS2L3, GATA2, GATA4, GATA5, GBX1, GCKR, GCNT1, GDF1, GDF11, GDF15, GDI1, GDPD1, GFI1, GGN, GGT5, GINM1, GIPC3, GIPR, GJA1, GJC1, GLOD5, GLS2, GLUD2, GNAI1, GNRH1, GOLGA3, GOLGA8H, GOLGA8N, GPER1, GPNMB, GPR132, GPR137C, GPR173, GPR174, GPR183, GPR19, GPR34, GPRC5C, GPX7, GRAP2, GRIK5, GRIN2D, GRK4, GSDMD, GSDME, GSN, GSTA4, GSTP1, GTF2IRD1, H1-0, H1-10, H1-2, H2AC13, H2AC15, H2AC18, H2AC19, H2AC6, H2AC8, H2BC11, H2BC12, H2BC15, H2BC17, H2BC21, H2BC4, H2BC5, H2BC8, H3C10, H3C6, H3C8, H4C14, H4C15, H4C8, H6PD, HACD2, HACE1, HAVCR2, HBA1, HBA2, HBE1, HBG1, HBG2, HBM, HBP1, HBQ1, HBZ, HCN2, HDAC7, HDC, HEBP1, HECA, HELZ2, HEPH, HES1, HES4, HESX1, HEY1, HGSNAT, HHIP, HIC1, HIC2, HIF3A, HIP1, HIPK2, HLF, HMG20B, HMGCLL1, HMOX1, HOMER3, HOOK1, HOXB5, HPCAL1, HPGD, HPGDS, HPS3, HSD17B14, HSD17B6, HSF2BP, HSPA1A, HSPA6, HSPB2, HSPG2, HTRA3, ID2, IER3, IFI16, IFIT5, IFNGR1, IFT70A, IGFL2, IGLON5, IL18R1, IL18RAP, IL1R1, IL2RG, IL33R, IL5RA, IL6ST, ILK, ING4, INKA2, INPP1, INPP5F, INPP5K, IRAK2, IRF2, IRF2BPL, IRF7, IRF9, IRX4, ISG20, ITGA7, ITGAX, ITGB2, ITGB3, ITGB4, ITGBL1, ITK, ITM2C, ITPR3, ITPRIPL2, ITSN1, JAM3, JAZF1, JUN, JUNB, JUND, KANK2, KAT2B, KATNAL2, KAZN, KCNA7, KCND1, KCNE3, KCNE5, KCNIP2, KCNJ8, KCNK1, KCNN1, KCNN4, KCNQ1, KCTD15, KHDC1, KIAA1217, KIF13B, KIF21B, KIF3C, KIF4B, KIF7, KIFC3, KISS1R, KLF10, KLF5, KLF6, KLF9, KLHL13, KLHL20, KLHL22, KLHL24, KLHL3, KMT5C, KRABD2, KRCC1, KRT79, KSR1, L3HYPDH, L3MBTL3, LAMB3, LAMC1, LAPTM5, LARGE2, LAT, LAT2, LATS2, LBH, LEFTY2, LETM2, LFNG, LGALS1, LGALS7, LGALS7B, LIMD2, LIN37, LIN54, LIN7A, LITAF, LMF1, LMNA, LMO2, LNX2, LOC124909439, LOX, LPAR2, LPAR5, LPCAT1, LPIN3, LRFN1, LRFN3, LRP1, LRP10, LRP12, LRP4, LRRC4, LRRC4B, LRRC56, LRRC8A, LRRN2, LTBP4, LURAP1, LYSMD4, MAFF, MAGED1, MAGED2, MAGEF1, MALT1, MAMSTR, MANSC1, MAP1B, MAP1LC3A, MAP3K10, MAP3K12, MAP3K15, MAP4K1, MAP4K2, MAP6, MAP7D2, MAPK13, MAPK6, MARCHF3, MARK4, MAS1L, MBD6, MBNL2, MBOAT7, MCL1, MCTP1, MDK, MDP1, MED23, MEGF8, MEIS3, MELTF, MERTK, METTL27, MFSD12, MGARP, MGMT, MGP, MGST3, MICAL1, MICALL1, MIDN, MINDY4, MLLT11, MMP17, MMP23B, MNMIP1, MORC4, MOV10, MPP1, MPV17L, MRAP2, MROH1, MS4A2, MST1, MT1G, MT1X, MT2A, MTCL1, MUTYH, MXD3, MXRA7, MXRA8, MYBL1, MYEOV, MYL12A, MYL4, MYL9, MYLIP, MYO18B, MYO1F, MYO1G, MYO5A, MYOM2, MYPOP, MYRF, MYRIP, N4BP2, NACAD, NAGS, NAP1L5, NAT14, NATD1, NCEH1, NCOA4, NDRG2, NDST1, NDST2, NDUFC2-KCTD14, NECAB1, NECTIN2, NEIL2, NEK11, NEK5, NEK7, NEMP2, NEURL2, NEXN, NFATC1, NFATC4, NFIL3, NID2, NINL, NIPAL2, NMNAT1, NMT2, NMUR1, NOL4L, NOTCH3, NOXA1, NPDC1, NPIPB2, NPTX1, NPTX2, NR1H2, NR2C1, NR4A2, NR5A2, NRBP2, NT5E, NT5M, NTN3, NUCB1, NUDT18, NUDT7, NUMBL, NUTM2A, NUTM2B, NUTM2D, NUTM2E, NXN, NXPH4, NYNRIN, OAF, OBSCN, OBSL1, OOEP, OPA3, OPRL1, OPTN, OR2A4, OR2A7, OR2AT4, OSBPL6, OSBPL7, OTULINL, OXTR, P2RX1, P2RY1, PABIR3, PALLD, PALM, PALM2AKAP2, PALM3, PAM, PANX2, PAPSS1, PAPSS2, PAQR4, PAQR8, PARD3, PARP12, PASD1, PAX8, PBLD, PBXIP1, PCBP4, PCED1B, PCGF2, PCNX1, PCOLCE2, PCSK1N, PDCD4, PDE2A, PDE3A, PDE6B, PDLIM7, PDZD7, PEAR1, PER1, PFKFB4, PGGHG, PGM2L1, PGR, PHACTR2, PHC1, PHF1, PHF10, PHF13, PHLDA1, PHLDA2, PHLDB3, PHLPP1, PHYHD1, PI4K2A, PIK3C2B, PIK3CG, PIK3IP1, PIWIL2, PKD1L3, PKN3, PKP3, PLA2G4C, PLA2G6, PLAGL1, PLAT, PLAU, PLAUR, PLCB2, PLCD3, PLCXD1, PLD2, PLEK, PLEKHA4, PLEKHF1, PLEKHG2, PLEKHG5, PLEKHO1, PLIN2, PLK2, PLP2, PLPPR2, PLTP, PLVAP, PLXNA3, PLXNB1, PLXNB3, PLXNC1, PMFBP1, PNCK, PNKP, PNMA3, PNPLA2, POLD1, PORCN, POT1, POU2F2, POU6F1, PPP1R12C, PPP1R13L, PPP1R14A, PPP1R15A, PPP1R18, PPP1R26, PPP1R37, PPP2R3B, PRAF2, PRAG1, PRDM8, PRDX5, PRG2, PRICKLE4, PRKACB, PRKCA, PRKD3, PRNP, PROS1, PRR35, PRR9, PRX, PSCA, PSD3, PSKH1, PTGDS, PTGER1, PTGR2, PTGS1, PTK2B, PTMS, PTOV1, PTPDC1, PTPN13, PTPN9, PTPRC, PTPRF, PTPRH, PTPRN, PTPRS, PXN, PYGB, PYROXD2, QKI, RAB12, RAB13, RAB15, RAB27B, RAB31, RAB32, RAB34, RAB8B, RABAC1, RAC3, RAI2, RALGPS2, RAP2A, RARRES1, RASD1, RASGEF1A, RASGRP2, RASGRP4, RASL10B, RB1CC1, RBFOX2, RBPMS, RCBTB2, RCN1, RCN3, RCSD1, RECK, RECQL, RELB, RFLNB, RGCC, RGPD3, RGPD5, RGPD6, RGPD8, RGS2, RGS20, RGS5, RHBDF1, RHD, RHEX, RHOB, RHOBTB1, RHOC, RHOF, RHOU, RHOV, RHPN2, RIC8A, RILPL1, RMI2, RNASET2, RND2, RNF103, RNF146, RNF208, RNF224, RNF32, RRAD, RRAS, RRAS2, RSPH3, RSRP1, RTKN2, RTL6, RTL9, RTN2, RTN4RL2, RUNDC3A, RUNX2, RUSC2, S100A10, S100A11, S100A16, S100A2, S100A4, S100A5, S100A6, SACK1H, SALL2, SAMSN1, SAT2, SAXO4, SCARF1, SCN5A, SCRN1, SCYL3, SDC3, SEC14L1, SEC24D, SECTM1, SELENOM, SEMA4G, SEMA7A, SERAC1, SERINC1, SERPINE1, SERTAD1, SERTAD3, SFXN3, SGK1, SGMS1, SGSH, SGTB, SH2D5, SH3BGRL3, SH3BP5, SH3GL3, SH3PXD2B, SHANK1, SHC2, SHFL, SHOX2, SHROOM1, SHTN1, SIAH2, SIGIRR, SIGLEC10, SIGLEC5, SIGLEC6, SIK2, SIPA1, SIPA1L3, SIRT2, SIRT3, SKA2, SKAP1, SKIL, SLC10A3, SLC12A4, SLC12A5, SLC16A10, SLC16A3, SLC16A5, SLC18A2, SLC22A4, SLC24A3, SLC25A37, SLC28A3, SLC2A14, SLC30A1, SLC30A10, SLC30A5, SLC35B3, SLC35E4, SLC35F2, SLC35G2, SLC38A2, SLC39A13, SLC45A3, SLC49A4, SLC4A1, SLC4A3, SLC4A8, SLC66A3, SLC67A1, SLC6A19, SLC6A9, SLC9A9, SLCO2B1, SLFN12, SLFN5, SLITRK5, SMAD3, SMAD6, SMAGP, SMAP1, SMC1B, SMIM1, SMIM10L3, SMIM14, SMIM19, SMIM3, SMOX, SMYD3, SNN, SNX14, SNX21, SNX24, SNX32, SNX33, SORBS1, SORBS3, SOWAHA, SOX6, SPACA6, SPAG4, SPARC, SPATA32, SPDYA, SPEG, SPIRE1, SPIRE2, SPMIP4, SPNS2, SPRED3, SPRR2F, SPRY4, SPSB3, SQSTM1, SRC, SRPX2, SRR, ST3GAL2, ST3GAL3, ST6GAL1, ST8SIA6, STARD13, STK10, STK38, STK39, STOX1, STRN4, STX1A, STX3, STX5, STXBP5, STYXL1, SV2A, SYCE2, SYN1, SYNJ2, SYP, SYTL2, SYTL3, SYTL4, TAF7L, TAL1, TANC1, TBC1D1, TBC1D10C, TBC1D17, TBC1D25, TBC1D32, TBC1D8B, TCEA2, TCIRG1, TCP11L2, TEKT2, TENT5A, TET1, TFAP2A, TFB1M, TFPI, TGFB1, TGFB1I1, TGFBR2, THAP9, THBD, THBS3, TIAM2, TIGAR, TIMP1, TIMP3, TJP2, TLCD5, TLE2, TLNRD1, TLR5, TLR6, TLX2, TM4SF19, TMA7B, TMBIM1, TMC5, TMC8, TMCO6, TMEM154, TMEM158, TMEM175, TMEM187, TMEM198, TMEM200B, TMEM220, TMEM233, TMEM234, TMEM25, TMEM263, TMEM278, TMEM41B, TMEM45A, TMEM64, TMEM74, TMEM74B, TMEM86A, TMEM91, TMSB4X, TMT1A, TNFAIP3, TNFRSF11A, TNFRSF12A, TNFRSF25, TNFRSF9, TNFSF12, TNNT1, TNXB, TOB2, TP53I3, TP53INP2, TP73, TPBG, TPM2, TPRG1L, TPSAB1, TPSB2, TPSD1, TPST1, TRABD2A, TRAF1, TRAK2, TRANK1, TRAPPC2B, TRAPPC6A, TRERF1, TRIB1, TRIM10, TRIM17, TRIM22, TRIM47, TRIM56, TRIM6-TRIM34, TRIM62, TRIM63, TRIM9, TRIO, TRO, TRPC1, TRPC4, TRPM4, TSC22D3, TSLP, TSPAN4, TSPAN5, TSPO2, TSPOAP1, TTC28, TTC7B, TTLL7, TTYH3, TUBB3, TUFT1, UBAP1L, UBE3D, UBR1, UBTD1, UBTD2, UBXN10, UCN2, ULK1, UNC93B1, UROS, USP2, VASH1, VASN, VGF, VMAC, VSIG10L, VSTM2L, VWA1, VWA5A, VWA7, VWCE, WASF1, WDR27, WDR44, WDR45, WDR97, WNT5B, WWC2, WWC3, WWTR1, XNDC1N, XRN1, YES1, YIF1B, YOD1, YPEL3, YPEL5, ZBED1, ZBTB10, ZBTB34, ZBTB4, ZBTB42, ZBTB45, ZBTB47, ZC3H12B, ZC4H2, ZCCHC2, ZER1, ZFP14, ZFP36, ZFTA, ZKSCAN2, ZMAT1, ZMIZ1, ZMYM4, ZNF134, ZNF136, ZNF155, ZNF16, ZNF160, ZNF175, ZNF181, ZNF211, ZNF224, ZNF225, ZNF226, ZNF227, ZNF23, ZNF230, ZNF234, ZNF250, ZNF251, ZNF260, ZNF28, ZNF283, ZNF284, ZNF32, ZNF354A, ZNF358, ZNF362, ZNF365, ZNF382, ZNF417, ZNF425, ZNF432, ZNF444, ZNF446, ZNF45, ZNF461, ZNF468, ZNF487, ZNF497, ZNF517, ZNF521, ZNF529, ZNF530, ZNF541, ZNF550, ZNF554, ZNF566, ZNF567, ZNF573, ZNF580, ZNF585B, ZNF596, ZNF606, ZNF608, ZNF611, ZNF615, ZNF624, ZNF660, ZNF669, ZNF672, ZNF697, ZNF70, ZNF701, ZNF703, ZNF704, ZNF714, ZNF724, ZNF76, ZNF776, ZNF780A, ZNF790, ZNF813, ZNF83, ZNF836, ZNF837, ZNF841, ZNF845, ZNF862, ZNF875, ZSCAN30, ZSWIM4, ZSWIM8, ZYX

Column: 41467_2022_35404_MOESM4_ESM.xlsx-Sup_Fig_9-Unnamed_25
Genes (1477): AAK1, ABCA1, ABCA3, ABHD8, ABLIM1, ABLIM3, ABTB1, ABTB2, ACE, ACHE, ACP3, ACP5, ACRBP, ACSL6, ACTN1, ACYP2, ADAMTS10, ADAMTSL2, ADCY9, ADD3, ADGRL1, ADHFE1, ADPRH, ADPRHL1, ADSS1, AEBP1, AFAP1L1, AFDN, AGPAT4, AGPAT5, AHI1, AHNAK, AIFM2, AIM2, AK7, AK9, AKAP17A, AKAP3, AKAP4, AKAP5, AKR1B1, AKR1C1, AKT3, ALAS2, ALDH1A1, ALDH2, ALDH3B1, ALOX5, AMHR2, AMIGO2, AMOT, AMOTL1, AMT, ANGPTL4, ANKH, ANKRA2, ANKRD24, ANKRD35, ANKRD45, ANKRD52, ANO8, ANTXR2, ANXA1, ANXA2, AP1S2, APBB1, APBB1IP, APLF, APOC1, APOE, AQP1, AQP10, AQP11, AQP7, ARAP3, ARC, ARF6, ARFRP1, ARHGAP18, ARHGAP25, ARHGAP26, ARHGAP31, ARHGAP32, ARHGAP33, ARHGAP6, ARHGEF1, ARHGEF19, ARHGEF25, ARHGEF40, ARID3A, ARID3B, ARID5B, ARL10, ARL4A, ARL6IP6, ARL8A, ARMCX4, ARRB2, ARRDC3, ARSA, AS3MT, ASH2L, ASIC3, ASIC4, ASPH, ASXL3, ATG14, ATG16L2, ATG4A, ATOSA, ATOSB, ATP1B1, ATP2A1, ATP2A3, ATP2B2, ATP6V0A2, ATP8B2, ATP8B4, ATRNL1, AXL, B3GALT4, B3GLCT, BAIAP2L2, BAIAP3, BAZ2B, BBC3, BCAR1, BCAR3, BCAS3, BCAT1, BCDIN3D, BCKDHA, BCL3, BCL6B, BCL9L, BCOR, BEGAIN, BEND6, BEX1, BEX4, BHLHA15, BHLHE40, BICRA, BIN1, BIN2, BLVRB, BMERB1, BMF, BRSK1, BTBD8, BTG2, BTN1A1, BTN2A2, BTN3A1, BTN3A2, BTN3A3, C11orf68, C16orf86, C17orf107, C19orf38, C1QTNF12, C21orf58, C2CD4C, C3AR1, C3orf18, C5AR1, C6orf52, CA11, CA2, CA7, CABLES2, CACFD1, CACNA1H, CACNA1I, CACNA2D2, CADM4, CALB1, CALCOCO1, CALM3, CAMKV, CAMSAP2, CAND2, CAPG, CAPNS1, CAPS, CARD6, CARD8, CARMIL2, CASKIN1, CASKIN2, CASP7, CASP8AP2, CASP9, CATSPER1, CAV2, CBFA2T3, CBL, CBLB, CBX5, CCDC102B, CCDC106, CCDC183, CCDC186, CCDC28A, CCDC62, CCDC68, CCDC71L, CCDC82, CCDC92, CCND3, CCNDBP1, CCNG2, CCNI2, CCR7, CD109, CD276, CD302, CD34, CD3D, CD52, CD68, CD69, CD7, CD84, CD96, CD99L2, CDC42BPG, CDC42EP2, CDK19, CDK5, CDKL4, CDKN1A, CDKN1C, CDKN2B, CDON, CDS2, CEP162, CERCAM, CERS1, CERS4, CFAP20DC, CFAP251, CFAP43, CFAP44, CFAP77, CFD, CFLAR, CGN, CHD5, CHFR, CHKB, CHPF, CHRNB1, CHST2, CHST4, CIB2, CIC, CILK1, CKAP4, CLDN20, CLDN3, CLDN4, CLDND1, CLEC11A, CLIC3, CLIP3, CLYBL, CNIH1, CNIH2, CNN1, CNN3, CNRIP1, COBLL1, COL7A1, COL9A3, COLQ, COQ10A, CORO2A, COTL1, COXFA4L2, CPA3, CPEB2, CPLANE1, CPLX1, CPNE4, CPNE5, CPOX, CPXM1, CRABP2, CREB3L1, CREB3L2, CREB3L3, CREBRF, CREM, CRHBP, CRIP2, CRISP3, CRYBA4, CRYL1, CSGALNACT2, CSMD2, CSPG4, CSPG5, CST7, CTDSP1, CTR9, CTSB, CTSF, CTSK, CTSL, CTSO, CTSZ, CXCR6, CXXC5, CYFIP2, CYP4F11, CYP4V2, CYSRT1, CYTH4, DAB2IP, DACT3, DBN1, DBNDD1, DBP, DCBLD2, DCHS1, DDAH2, DDR1, DDX25, DDX43, DDX60L, DENND1B, DENND5A, DENND6B, DES, DGKA, DHDH, DHFR2, DHRS12, DHRSX, DIPK1B, DLG4, DLK2, DMC1, DMPK, DMTN, DNAI4, DNAJB2, DNAJB4, DNAJB5, DNASE1L1, DNM1, DNMT3A, DOCK10, DOCK11, DPY19L1, DPY19L3, DPYSL2, DPYSL3, DRAM1, DRC8, DSEL, DST, DUSP1, DUSP6, DUX4, DYNC2H1, DYNLT1, E2F1, E2F2, ECHDC2, ECM1, EDA, EFCAB12, EFEMP2, EGFL6, EGFL8, EGLN1, EGLN3, EHBP1, EHBP1L1, EHD1, EHD2, EID2, ELF4, ELL2, ELMO1, ELOVL7, EMID1, EML2, EMP2, EMP3, ENDOD1, ENO2, ENO3, ENPP3, EOGT, EPB41L1, EPB41L2, EPB41L4A, EPB41L4B, EPB41L5, EPM2A, EPS8, EPX, ERCC1, ERO1B, ERRFI1, ETV5, EVA1B, EVA1C, EVI2A, EVL, EXO5, EXOC6B, EXT1, EYA1, EZR, F2R, F2RL3, F8, FAAH, FAAP24, FAIM2, FAM110D, FAM114A1, FAM13A, FAM222A, FAM229B, FAM241A, FAM50B, FARP1, FBLN2, FBLN5, FBN1, FBXL17, FBXO10, FBXO2, FBXO30, FBXO36, FBXO4, FBXO5, FBXW7, FCGRT, FCHO2, FCRLB, FECH, FER, FERMT2, FES, FEZ1, FGF11, FGF14, FHIP2B, FHL1, FILIP1L, FIZ1, FKBP10, FKBP1B, FKBP9, FKRP, FLNA, FLNC, FLOT1, FLT3LG, FLYWCH2, FMN1, FMO5, FNBP1, FNDC4, FOSL1, FOSL2, FOXD1, FOXD2, FOXO1, FPR3, FRK, FSD1, FST, FTL, FUT4, FUZ, FXYD4, FZD9, GAA, GABRA2, GABRA6, GABRB2, GALNT5, GAMT, GAREM2, GARRE1, GAS2L3, GATA2, GATA4, GATA5, GBX1, GCKR, GCNT1, GDF1, GDF11, GDF15, GDI1, GDPD1, GFI1, GGN, GGT5, GINM1, GIPC3, GIPR, GJA1, GJC1, GLOD5, GLS2, GLUD2, GNAI1, GNRH1, GOLGA3, GOLGA8H, GOLGA8N, GPER1, GPNMB, GPR132, GPR137C, GPR173, GPR174, GPR183, GPR19, GPR34, GPRC5C, GPX7, GRAP2, GRIK5, GRIN2D, GRK4, GSDMD, GSDME, GSN, GSTA4, GSTP1, GTF2IRD1, H1-0, H1-10, H1-2, H2AC13, H2AC6, H2BC11, H2BC12, H2BC15, H2BC21, H2BC5, H4C1, H4C8, H6PD, HACD2, HACE1, HAVCR2, HBA1, HBA2, HBE1, HBG1, HBG2, HBM, HBP1, HBQ1, HBZ, HCN2, HDAC7, HDC, HEBP1, HECA, HELZ2, HEPH, HES1, HES4, HESX1, HEY1, HGSNAT, HHIP, HIC1, HIC2, HIF3A, HIP1, HIPK2, HLF, HMG20B, HMGCLL1, HMOX1, HOMER3, HOOK1, HOXB5, HPCAL1, HPGD, HPGDS, HPS3, HSD17B14, HSD17B6, HSF2BP, HSPA1A, HSPA6, HSPB2, HSPG2, HTRA3, ID2, IER3, IFI16, IFIT5, IFNGR1, IFT70A, IGFL2, IGLON5, IL18R1, IL18RAP, IL1R1, IL2RG, IL33R, IL5RA, IL6ST, ILK, ING4, INKA2, INPP1, INPP5F, INPP5K, IRAK2, IRF2, IRF2BPL, IRF7, IRF9, IRX4, ISG20, ITGA7, ITGAX, ITGB2, ITGB3, ITGB4, ITGBL1, ITK, ITM2C, ITPR3, ITPRIPL2, ITSN1, JAM3, JAZF1, JUN, JUNB, JUND, KANK2, KAT2B, KATNAL2, KAZN, KCNA7, KCND1, KCNE3, KCNE5, KCNIP2, KCNJ8, KCNK1, KCNN4, KCNQ1, KCTD15, KHDC1, KIAA1217, KIF13B, KIF21B, KIF3C, KIF4B, KIF7, KIFC3, KISS1R, KLF10, KLF5, KLF6, KLF9, KLHL13, KLHL20, KLHL22, KLHL24, KLHL3, KMT5C, KRABD2, KRCC1, KRT79, KSR1, L3HYPDH, L3MBTL3, LAMB3, LAMC1, LAPTM5, LARGE2, LAT, LAT2, LATS2, LBH, LEFTY2, LETM2, LFNG, LGALS1, LGALS7, LGALS7B, LIMD2, LIN37, LIN54, LIN7A, LITAF, LMF1, LMNA, LMO2, LNX2, LOX, LPAR2, LPAR5, LPCAT1, LPIN3, LRFN1, LRFN3, LRP1, LRP10, LRP12, LRP4, LRRC4, LRRC4B, LRRC56, LRRC8A, LRRN2, LTBP4, LURAP1, LYSMD4, MAFF, MAGED1, MAGED2, MAGEF1, MALT1, MAMSTR, MANSC1, MAP1B, MAP1LC3A, MAP3K10, MAP3K12, MAP3K15, MAP4K1, MAP4K2, MAP6, MAP7D2, MAPK13, MAPK6, MARK4, MAS1L, MBD6, MBNL2, MBOAT7, MCL1, MCTP1, MDK, MDP1, MED23, MEGF8, MEIS3, MELTF, MERTK, METTL27, MFSD12, MGARP, MGMT, MGP, MGST3, MICAL1, MICALL1, MIDN, MINDY4, MLLT11, MMP17, MMP23B, MNMIP1, MORC4, MOV10, MPP1, MPV17L, MRAP2, MROH1, MS4A2, MST1, MT1G, MT1X, MT2A, MTCL1, MUTYH, MXD3, MXRA7, MXRA8, MYBL1, MYEOV, MYL12A, MYL4, MYL9, MYLIP, MYO18B, MYO1F, MYO1G, MYO5A, MYOM2, MYPOP, MYRF, MYRIP, N4BP2, NACAD, NAGS, NAP1L5, NAT14, NCEH1, NCOA4, NDRG2, NDST1, NDST2, NDUFC2-KCTD14, NECAB1, NECTIN2, NEIL2, NEK11, NEK5, NEK7, NEMP2, NEURL2, NEXN, NFATC1, NFATC4, NFIL3, NID2, NINL, NIPAL2, NMNAT1, NMT2, NMUR1, NOL4L, NOTCH3, NOXA1, NPDC1, NPTX1, NPTX2, NR1H2, NR2C1, NR4A2, NR5A2, NRBP2, NT5E, NT5M, NTN3, NUCB1, NUDT7, NUMBL, NUTM2A, NUTM2B, NUTM2D, NUTM2E, NXN, NXPH4, NYNRIN, OAF, OBSCN, OBSL1, OOEP, OPA3, OPRL1, OPTN, OR2A4, OR2A7, OR2AT4, OSBPL6, OSBPL7, OTULINL, OXTR, P2RX1, P2RY1, PABIR3, PALLD, PALM, PALM2AKAP2, PALM3, PAM, PANX2, PAPSS1, PAPSS2, PAQR4, PAQR8, PARD3, PARP12, PASD1, PAX8, PBLD, PBXIP1, PCBP4, PCED1B, PCNX1, PCOLCE2, PCSK1N, PDCD4, PDE2A, PDE3A, PDE6B, PDLIM7, PDZD7, PEAR1, PER1, PFKFB4, PGGHG, PGM2L1, PGR, PHACTR2, PHC1, PHF1, PHF10, PHF13, PHLDA1, PHLDA2, PHLDB3, PHLPP1, PHYHD1, PI4K2A, PIK3C2B, PIK3CG, PIK3IP1, PIWIL2, PKN3, PKP3, PLA2G4C, PLA2G6, PLAGL1, PLAT, PLAU, PLAUR, PLCB2, PLCD3, PLCXD1, PLD2, PLEK, PLEKHA4, PLEKHF1, PLEKHG2, PLEKHG5, PLEKHO1, PLIN2, PLK2, PLP2, PLTP, PLVAP, PLXNA3, PLXNB1, PLXNB3, PLXNC1, PMFBP1, PMS2, PNCK, PNKP, PNMA3, PNPLA2, POLD1, PORCN, POT1, POU2F2, POU6F1, PPP1R12C, PPP1R13L, PPP1R14A, PPP1R15A, PPP1R18, PPP1R26, PPP1R37, PPP2R3B, PRAF2, PRDM8, PRDX5, PRG2, PRKACB, PRKCA, PRKD3, PRNP, PROS1, PRR35, PRR9, PRX, PSCA, PSD3, PSKH1, PTGDS, PTGER1, PTGR2, PTGS1, PTK2B, PTMS, PTOV1, PTPDC1, PTPN13, PTPN9, PTPRC, PTPRF, PTPRH, PTPRN, PTPRS, PXN, PYGB, PYROXD2, QKI, RAB12, RAB13, RAB15, RAB27B, RAB31, RAB32, RAB34, RAB8B, RABAC1, RAC3, RAI2, RALGPS2, RAP2A, RARRES1, RASD1, RASGEF1A, RASGRP2, RASGRP4, RASL10B, RB1CC1, RBFOX2, RBPMS, RCBTB2, RCN1, RCN3, RCSD1, RECK, RECQL, RELB, RFLNB, RGCC, RGPD3, RGPD5, RGPD6, RGPD8, RGS2, RGS20, RGS5, RHBDF1, RHD, RHEX, RHOB, RHOBTB1, RHOC, RHOF, RHOU, RHOV, RHPN2, RIC8A, RILPL1, RMI2, RNASET2, RND2, RNF103, RNF146, RNF208, RNF224, RNF32, RRAD, RRAS, RRAS2, RSPH3, RSRP1, RTKN2, RTL6, RTL9, RTN2, RTN4RL2, RUNDC3A, RUNX2, RUSC2, S100A10, S100A11, S100A16, S100A2, S100A4, S100A5, S100A6, SACK1H, SALL2, SAMSN1, SAT2, SAXO4, SCARF1, SCN5A, SCRN1, SCYL3, SDC3, SEC14L1, SEC24D, SECTM1, SELENOM, SEMA4G, SEMA7A, SERAC1, SERINC1, SERPINE1, SERTAD1, SERTAD3, SFXN3, SGK1, SGMS1, SGSH, SGTB, SH2D5, SH3BGRL3, SH3BP5, SH3GL3, SH3PXD2B, SHANK1, SHC2, SHFL, SHOX2, SHROOM1, SHTN1, SIAH2, SIGIRR, SIGLEC10, SIGLEC5, SIGLEC6, SIK2, SIPA1, SIPA1L3, SIRT2, SIRT3, SKA2, SKAP1, SKIL, SLC10A3, SLC12A4, SLC12A5, SLC16A10, SLC16A3, SLC16A5, SLC18A2, SLC22A4, SLC24A3, SLC25A37, SLC28A3, SLC2A14, SLC30A1, SLC30A10, SLC30A5, SLC35B3, SLC35E2B, SLC35E4, SLC35F2, SLC35G2, SLC38A2, SLC39A13, SLC45A3, SLC49A4, SLC4A1, SLC4A3, SLC4A8, SLC66A3, SLC67A1, SLC6A19, SLC6A9, SLC9A9, SLCO2B1, SLFN12, SLFN5, SLITRK5, SMAD3, SMAD6, SMAGP, SMAP1, SMC1B, SMIM1, SMIM14, SMIM19, SMIM3, SMOX, SMYD3, SNN, SNX14, SNX21, SNX24, SNX32, SNX33, SORBS1, SORBS3, SOWAHA, SOX6, SPACA6, SPAG4, SPARC, SPATA32, SPDYA, SPEG, SPIRE1, SPIRE2, SPMIP4, SPNS2, SPRED3, SPRR2F, SPRY4, SPSB3, SQSTM1, SRC, SRPX2, SRR, ST3GAL2, ST3GAL3, ST6GAL1, ST8SIA6, STARD13, STK10, STK38, STK39, STOX1, STRN4, STX1A, STX3, STX5, STXBP5, STYXL1, SV2A, SYCE2, SYN1, SYNJ2, SYP, SYTL2, SYTL3, SYTL4, TAF7L, TAL1, TANC1, TBC1D1, TBC1D10C, TBC1D17, TBC1D25, TBC1D32, TBC1D8B, TCEA2, TCIRG1, TCP11L2, TEKT2, TENT5A, TET1, TFAP2A, TFB1M, TFPI, TGFB1, TGFB1I1, TGFBR2, THAP9, THBD, THBS3, TIAM2, TIGAR, TIMP1, TIMP3, TJP2, TLCD5, TLE2, TLNRD1, TLR5, TLR6, TLX2, TM4SF19, TMBIM1, TMC5, TMC8, TMCO6, TMEM154, TMEM158, TMEM175, TMEM187, TMEM198, TMEM200B, TMEM220, TMEM233, TMEM234, TMEM25, TMEM263, TMEM278, TMEM41B, TMEM45A, TMEM64, TMEM74, TMEM74B, TMEM86A, TMEM91, TMSB4X, TMT1A, TNFAIP3, TNFRSF11A, TNFRSF12A, TNFRSF25, TNFRSF9, TNFSF12, TNNT1, TNXB, TOB2, TP53I3, TP53INP2, TP73, TPBG, TPM2, TPRG1L, TPSAB1, TPSB2, TPSD1, TPST1, TRABD2A, TRAF1, TRAK2, TRANK1, TRAPPC6A, TRERF1, TRIB1, TRIM10, TRIM17, TRIM22, TRIM47, TRIM56, TRIM6-TRIM34, TRIM62, TRIM63, TRIM9, TRIO, TRO, TRPC1, TRPC4, TRPM4, TSC22D3, TSLP, TSPAN4, TSPAN5, TSPO2, TSPOAP1, TTC28, TTC7B, TTLL7, TTYH3, TUBB3, TUFT1, UBAP1L, UBE3D, UBR1, UBTD1, UBTD2, UBXN10, UCN2, ULK1, UNC93B1, UROS, USP2, VASH1, VASN, VGF, VMAC, VSIG10L, VSTM2L, VWA1, VWA5A, VWA7, VWCE, WASF1, WDR27, WDR44, WDR45, WDR97, WNT5B, WWC2, WWC3, WWTR1, XRN1, YES1, YIF1B, YOD1, YPEL3, YPEL5, ZBED1, ZBTB10, ZBTB34, ZBTB4, ZBTB42, ZBTB45, ZBTB47, ZC3H12B, ZC4H2, ZCCHC2, ZER1, ZFP14, ZFP36, ZFTA, ZKSCAN2, ZMAT1, ZMIZ1, ZMYM4, ZNF134, ZNF136, ZNF155, ZNF16, ZNF160, ZNF175, ZNF181, ZNF211, ZNF224, ZNF225, ZNF226, ZNF227, ZNF23, ZNF230, ZNF234, ZNF250, ZNF251, ZNF260, ZNF28, ZNF283, ZNF284, ZNF32, ZNF354A, ZNF358, ZNF362, ZNF365, ZNF382, ZNF417, ZNF425, ZNF432, ZNF444, ZNF446, ZNF45, ZNF461, ZNF468, ZNF487, ZNF497, ZNF517, ZNF521, ZNF529, ZNF530, ZNF541, ZNF550, ZNF554, ZNF566, ZNF567, ZNF573, ZNF580, ZNF585B, ZNF596, ZNF606, ZNF608, ZNF611, ZNF615, ZNF624, ZNF660, ZNF669, ZNF672, ZNF697, ZNF70, ZNF701, ZNF703, ZNF704, ZNF714, ZNF724, ZNF76, ZNF776, ZNF780A, ZNF790, ZNF813, ZNF83, ZNF836, ZNF837, ZNF841, ZNF845, ZNF862, ZNF875, ZNRF3, ZSCAN30, ZSWIM4, ZSWIM8, ZYX
